Paper: PMC13688751
Source: Rummagene, which extracts columns of genes from supplementary tables. Genes are given as human symbols even where the study used another organism, and not in the table's order.

Column: 12933_2026_3309_MOESM1_ESM.xlsx-S6-Unnamed_1
Genes (250): SERPINE2, CR1, CELSR2, IL33, APOBR, S100A12, NUDT5, SMOC2, F2, CD302, F12, GAL, SORT1, PRKG1, COL24A1, PTPRB, GALNT2, PAFAH2, PROC, CD300LF, OPLAH, PROCR, AMIGO2, SKAP1, CLEC5A, SIGLEC9, ADM, FTCD, LRRC25, FGFR4, PLG, INHBB, HYOU1, TREM2, PTPRH, LPL, CDKN1A, GSTT2B, AOC1, GALNT3, INHBC, ATXN2, PAM, ADAM15, LSP1, EGFL7, SWAP70, FGF5, OTUD6B, RCOR1, SIRT1, F11R, TGFBI, PARK7, LTBP2, ARG1, KLKB1, NHLRC3, ADAMTSL4, IGFBP3, NUCB2, CHMP1A, ECM1, SPINK8, TXNDC5, PILRA, SLAMF7, PNLIPRP2, TIMD4, SERPINA1, CTF1, ATXN3, BOC, CELA3A, BACH1, CD5L, RALY, C1S, LAYN, ENTR1, AHNAK2, EFNA1, KIR2DS4, TNIP1, GAS6, ACY1, FLT3, NECTIN2, CD33, FUT1, ITIH3, LRRC37A2, NELL1, NEO1, SHH, PCSK9, BPIFB2, TNFSF8, PARP1, CTRB1, FN1, FCAMR, LILRB2, CEP170, DDT, FDX1, CCL27, ADAM23, GP2, DPP6, MMUT, ADAMTS8, TPP1, TNFRSF10A, SERPINH1, SMOC1, PCOLCE, DIABLO, DCTPP1, ING1, MDK, NOTCH2, HGFAC, DBN1, VAT1, APOF, MIF, MAP4K5, FST, IL10RA, CA14, CALB1, REG4, SUSD2, NGF, ENPEP, ITIH5, COL6A3, BRAP, ABO, PILRB, HEXIM1, GSTM4, SMAD3, SPP1, F11, PGF, LPP, PDZK1, PLA2G10, PRKD2, PKLR, NMT1, ACE, TRIM5, PDLIM7, PXDNL, DAG1, CCND2, ITIH1, TNFRSF6B, POSTN, PRSS8, COL28A1, CCL17, ACP1, IL7, PDE5A, PTPRS, CACYBP, PECAM1, MBL2, CPA2, TIMP2, SOD1, ADH1B, FURIN, VSIG10, TBC1D23, EGFLAM, CD2AP, FES, SIGLEC7, PDLIM5, IL31RA, PKD2, GDF15, CD300LG, SPINK1, CD55, RSPO3, GRN, SIRPA, CLSTN2, SLMAP, TNFSF12, M6PR, EDN1, MANEAL, HSDL2, TNC, UMOD, PNLIP, VSNL1, C1R, FRZB, PYY, ACYP1, TIMM10, ARSB, PSCA, RBPMS2, RTN4R, NFU1, CTSS, C9, SERPINI1, FKBP1B, EHBP1, ANGPTL1, GRK5, IL6R, SULT1A1, PLXDC1, ANGPTL7, TJAP1, PFKFB2, PNLIPRP1, LPA, KLRB1, TP53, LETM1, CEACAM19, BDNF, ALDH2, APOE, SCARB2, PDGFRB, TGFB1, ERP29, TGFBR2, FLT1, MUC13, SCARF2, BMP4, NCR3LG1, GM2A, MST1, CAT, NADK

Column: 12933_2026_3309_MOESM1_ESM.xlsx-S7-Unnamed_1
Genes (148): BOC, TIMP2, APOF, PNLIP, FDX1, MST1, SORT1, OPLAH, CELA3A, AOC1, EGFLAM, SIRPA, CALB1, SWAP70, LILRB2, PROCR, TRIM5, PDZK1, CCND2, IGFBP3, NGF, APOBR, PDGFRB, SERPINI1, C1R, MMUT, CD33, ADAM15, PILRA, ITIH5, CA14, LPL, TGFBI, HSDL2, HEXIM1, NFU1, CD2AP, M6PR, SPINK1, HYOU1, ACYP1, UMOD, SLMAP, ACE, CAT, CHMP1A, GAS6, ATXN3, GALNT2, IL10RA, FURIN, TREM2, F2, ADH1B, ANGPTL7, PTPRH, ACY1, HGFAC, PILRB, SMOC2, PAFAH2, F11, DAG1, TPP1, PDLIM7, FGF5, MBL2, FKBP1B, PARP1, COL6A3, ENTR1, GSTM4, SERPINA1, NUDT5, PAM, TGFB1, DCTPP1, GDF15, ERP29, ENPEP, IL33, SERPINE2, BRAP, PCOLCE, SCARF2, ARG1, PECAM1, ADM, SERPINH1, RSPO3, CDKN1A, TNFRSF10A, GP2, SMAD3, VSIG10, RTN4R, TNFSF8, CCL17, PNLIPRP2, LSP1, INHBC, ALDH2, LPA, EFNA1, BACH1, TNIP1, DBN1, SIRT1, PKD2, FES, KIR2DS4, NCR3LG1, PLA2G10, PCSK9, ADAM23, GM2A, ABO, PRSS8, CR1, FN1, SIGLEC9, APOE, POSTN, NEO1, ADAMTS8, GRK5, NOTCH2, SIGLEC7, F12, CTRB1, FLT3, GALNT3, FUT1, C9, RBPMS2, IL6R, FGFR4, TBC1D23, PRKD2, LRRC25, NHLRC3, CD5L, C1S, FCAMR, CELSR2, SOD1, TIMM10, PYY
